Paper: PMC5138191
Gene lists read by software from the paper's tables and supplementary files (Rummagene). Names were converted to human gene symbols, whatever the organism studied; row order is not kept.

Column: Table2.xlsx-canonical_pathways-Unnamed_10
Caption: well as representative differentially expressed genes in each canonical pathway are listed in Figure **2**  List of all categories of canonical pathways and involved molecules following sciatic nerve transection  Click here for additional data file
Genes (10): EPHA4, UBTF, CCL20, GRB7, USP49, CSF2, CXCL3, CLDN15, PLAUR, IL6
